Paper: PMC11762233
Gene lists read by software from the paper's tables and supplementary files (Rummagene). Names were converted to human gene symbols, whatever the organism studied; row order is not kept.

Column: main.nxml-Table_1-Primer_name
Genes (10): AKR1C1 AKR1C3 ALDH3A2 BGLAP COL1A1 FDFT1 FDPS GGPS1 HPRT1 SDC3
